Paper: PMC4334445
Source: Rummagene, which extracts columns of genes from supplementary tables. Genes are given as human symbols even where the study used another organism, and not in the table's order.

Column: v1.xml-Table_1-Common
Genes (26): FABP7, TMSB4X, LY96, PLOD1, MGST1, ASPH, ATP2B1, HFE, SMS, PAGE2B, TM4SF19, GAGE6, GAGE1, GAGE12I, PXDN, RND3, SPP1, GPR137B, IGFBP3, CDH19, HLA-B, SCML4, SFRP1, GAGE7, HLA-C, GAGE4

Column: v1.xml-Table_2-Common
Genes (42): AFAP1L2, CDKN1A, PLXNC1, ATP1B1, ADM, ITIH5, ADGRG6, EDNRB, KLHL29, NEDD9, CDH3, MPZ, VCY, ETS1, PFN2, GPR143, CT55, TNC, COL9A3, SERPINA3, BCAS3, IGFBP5, VCX3A, BCL2A1, PIEZO2, PTPA, MCOLN3, TJP1, GPM6B, PYROXD2, ATP6V1B2, CD74, SDCBP, BIRC7, ZFYVE16, CREG1, NELL1, MTUS1, CCDC50, PRDX1, DCT, THBS1
